Source: Rummagene, which extracts columns of genes from supplementary tables. Genes are given as human symbols even where the study used another organism, and not in the table's order.

Genes (1989): TRPM4 MICAL3 TRAF4 ACHE F2R ALOX12B NOD1 IL10RA STX4 IRF7 MALT1 UNG FOXG1 PYCARD IRAG1 TLR9 IFNA17 TBKBP1 GPC4 KITLG ADRA2A GNA11 MS4A6A CPA3 BLK GRB14 CD1D RNF4 STAT3 CBL PMCH PRL DDOST MICB IL6R TOP6BL HLA-C RICTOR HAL CCL14 SKP1 DEFB136 CD38 TIMP1 PIK3R2 ALDOA ATP8B4 WSB1 STEAP4 SPIB GYPA KIF5B CRP PSMC6 CD9 PAK2 DEFB1 POLR3H CD48 CD36 HLA-DQA1 CD244 HLA-DMA RGS13 PSMB7 RAB33A ELK1 PPP3CB APOBEC3G HPSE IL18RAP RAPGEF4 GSC RIPK3 DGKH CD8A AKAP1 TNFRSF19 FGR TNFRSF12A SERGEF ARHGAP22 VAV3 DEFB112 CCL25 DNM2 LAIR2 CDKN1B PIK3AP1 CCR10 DOCK9 CREBBP DEFB104A CSK DEFB134 ASB3 TREM2 POLR3A CDC25A PTPN1 SLC12A1 RAB5A KLRC1 DEFB128 CCL17 INHBE ASB7 CDH12 MYD88 IL20RA PPP2CA CD1E CTNND1 ITPK1 RAP1A HTR2B SP3 ADA IFNK IL10RB PSMB2 GATA2 IL21R GUCY1A2 ZBTB32 GUCY1A1 RPS6KA1 GNG2 KPNA4 SPARC APBB1IP HERC5 SLC7A9 RNF25 ZNF442 TNFRSF11A FGF20 DOCK6 JAK1 SAP30 ACKR3 POLR3K PELI1 SAP18 ANAPC11 IL20 ASB6 ELOB UBE2N P2RX7 TRIM9 DUSP3 PIGR LY86 MEP1A S100A8 KLRD1 C4BPB KPNA2 BRPF3 TNFAIP6 GNGT1 MAPK3 RUNX1 DPEP2 BCL2 MPL S100B ASB12 LEPR CUL3 SELE KIT UBE2S EOMES BMPR2 NUP188 PPM1B KEAP1 CXCL1 H3C14 CCL23 CAPZA1 IL18R1 SKAP1 HABP4 TXK DEFB121 ANGPT4 LRRC41 DUSP2 KLRG1 KIR3DL1 IL16 P2RX1 CUL1 AP2B1 KIF3B LILRB1 JAK3 TAP2 TRIM11 KCNMB2 KLC1 DCAF1 DEFA4 MAFG PIK3R6 ATG5 CHI3L2 RALGPS2 SCG3 SOCS2 OLR1 SOS1 IFNGR1 MEFV CXCL9 TANK ASB17 SGPP2 AKT2 F2 RNASE6 TREX1 DOCK2 PPP2R1A FOS SLC16A1 NOS1 GNG10 EPOR ADCY1 TRPC6 PDE6A OAS2 C8A ANAPC10 BTLA EIF2AK2 NUP62 HK3 ATF2 RAE1 CTSV GP5 FOXP3 CXADR MACF1 NR4A3 C1R NUP210 TGIF2 PAK4 PF4 ISG20 MKNK1 DOCK5 EIF4A2 ITGA1 MS4A1 H3C7 NEDD4 STIM1 TICAM1 PDGFA CLTA GDF5 IL26 DGKD RASSF4 UBE2D1 PSME4 RPS6KA5 TNFSF18 FCGR3A MYC SYK IL2RB GBP7 DOCK4 CTSS TAP1 MS4A3 DTX3L DCP1A RAC2 SSX1 ITGA3 CD47 FBXW7 TNFRSF21 CLCF1 ADCY9 GNLY CD79B PRKACB BGN PDE6C PDK1 RFXANK CRISP3 RAC1 EP300 PDGFRA SERPINE1 NLRC5 C6 AIF1 NMBR HSPA6 ANKRD55 HESX1 LILRB2 IL17RB PROS1 IRAK2 ICAM3 IL17RA INHBB PDPK1 PLA2G4A DNM1 KPNA1 MMP12 SOD1 PSMA6 TRPC3 PPBP ADAMTS3 DEFA5 GP1BA TRIB2 F2RL2 F2RL3 LAMC1 H3C11 GBP4 PTK2 IGSF6 ARRB2 TXNIP APOB UBE2K SKIL MAPK11 DEFB131A CARD9 NKX2-5 UBA52 KIF4A DAGLB SP140 H2AC8 TRAF1 SERPING1 GP9 FGFR1OP2 IL27 TFF3 MKRN1 KIF9 TYK2 FGF6 PRLR ASB9 MAN1A1 RUNX3 BSG ARIH1 RNF34 DEFB115 CCR3 PSME2 CD6 CLIC2 DUSP6 PSMB6 DCLRE1C VEGFB PSMC4 EDA2R RIGI GAN CFL1 ADCY6 DEFB135 TEK STAT2 PRKAR2A KIF18A C1QC IFNL2 DGKQ GASK1B MSC CASP1 CAMK2A CNTFR CTSL UBA7 ICOSLG NOX3 AR ICOS CTTN NOS3 RRP12 DCTN2 SNIP1 NTRK1 OSM LIF EIF4E2 PLA2G7 DEFB105A SLC7A6 CCL1 FOXO1 LTC4S IFNA7 SMAD3 TLR1 SOCS3 TNFSF13B UBE2O SLC7A10 NUP93 PADI4 RNF125 PPP3R1 IL3 CD4 KCNMB1 PPP2R5D PSMD10 FGF7 TGFB2 MAFK TPSAB1 AMHR2 POLR3F KCNMB4 TSLP PSMA1 SLC15A3 WDR1 PTAFR SLC8A3 UBE2E2 TNFRSF18 GNB3 PDE6G ADCY4 AMH ITGB1 TRPM6 SELPLG MANEA MMP25 ETF1 CDK6 BCL10 RPS6KA2 IL5 RUNX2 PRKCSH ASB16 IRF6 SH2D2A JAM3 IFITM1 SP1 SELP BHLHE41 HLA-G SFTPA1 GBP5 FGA CDA ICAM1 IRF9 SEC61G TOLLIP ADRA2B PSMD14 HECTD3 HLA-DRA DYNLL2 KIF2A OSMR PTPRCAP ICAM2 HLA-DRB1 KIF5A VCL FGF19 CD1A CXCL5 ANAPC1 PPP2R5B PLCG1 LAG3 IL22 CTSC ACTN1 NLRP1 KIF4B NIPSNAP3B ABCC4 MXD1 ANAPC7 ITGA5 TRIM37 CDC16 CD63 C1QA EPN2 MAST1 IL12A GNAQ IL23R RILP CTBP1 LBP VEGFD GAB1 EEA1 TAB1 JMJD1C TXN RAB27A NCF1 UPK3A H3C10 AKT3 RNF144B CD79A PLAT RADX IFITM2 AP2S1 HCK PGGHG PDE3B PASK HSPD1 IRF3 TLR2 FBXW11 UBE2Z FGF17 SIRPA BCL11B TRADD ATG7 VNN1 CXCR5 LRR1 MROH7 SIN3A IFNA5 YWHAZ CALM1 SKP2 CREB1 BMP7 GPR19 HBE1 STAT1 CEBPB JAK2 ATP2A2 MAP2K4 IFNA1 POTEM SCYL3 TFRC SKI CCL19 BTK TEP1 FOSB CXCL6 BPI TGFB3 BMP2 XCL2 IFNA14 TBK1 SLC8A1 ACVR2A CYBA IL33 MT2A PCBP2 HCST ZNF324 BCR DUSP7 MMP1 PPP2R5C LNPEP WNT7A NOS2 HCLS1 DEFB108B LTB VEGFC GNB4 FBXO17 ADCY8 RSAD2 ST3GAL6 HLA-E GSTT1 PIK3CA SAR1B IL12RB1 FPR2 UBA6 SMPD3 CAV1 ESR1 S100A9 TLR4 IL11 LAT KLKB1 RAP1B PDE3A TLN1 KYNU MRC2 CASP4 GNG12 GATA1 PPP2R5E MICA IFNA4 PDGFC ANGPT1 STAP1 IRF2 CD72 CDC27 TAX1BP1 UBE2D4 ULBP3 P2RY13 CST7 PLCH2 CDK1 IFNA21 PRKCA KCNG2 PLEKHO2 DUSP1 TGFBR2 SQSTM1 CEP43 GATA6 TLR6 IL17RD ANAPC2 H3-3A C1QB PRKACA FGFR1 CCL16 IRF8 TNFRSF10B HLA-DPB1 RAPGEF3 LEF1 ASGR2 HUWE1 ECSIT CALM3 FN1 PTPRG LEP AP2A2 BANK1 GPR18 ACTN2 SERPINA1 TLR3 RBL1 SEC24B CSF2RB CD46 CHST7 DEFB124 PIK3CG CD83 ASB4 THBD PSMD7 CCL3L3 CD55 HIC1 MAP3K13 ULBP1 MAPK13 OASL PRKCH CD3G PROC IFNA8 SPP1 UBOX5 IKBKG MAP3K14 LYN ATP2A1 CTSH MARCO P2RY1 IRF5 STUB1 CX3CR1 CD59 ATG12 CCL26 ERAP1 PDGFB CD14 CD69 PIAS4 SLC7A5 ELOC PDE11A FFAR2 IDO1 TIRAP LRSAM1 HLA-DOA KIR2DL1 CCL4 AP1S1 UBE2J2 CCL3 PNOC DYNC1LI2 IRF1 DGKB KIR3DL2 SP100 ASB13 KIRREL1 PIAS1 PPP2R5A HLA-B GNG7 TRIB3 FCER1A PSMB9 STXBP6 EGF FCER2 IL7R CD207 ATP1B1 PF4V1 FBXO4 CEACAM3 CDC26 KLRC4 IL12B POLR1C EPO IL27RA RNF123 L1CAM RHOG ZMYM2 MERTK DAGLA CR1 PRKCE AZU1 KLHL20 GBP6 HPGDS FGFR3 UBE2D2 BCL2A1 MAPKAPK2 CAPZA2 IL15 C5AR1 RASGRP1 C1QBP NFKBIE CASP10 RNF41 SCN9A KLHL9 VDR ZAP70 NR3C1 ARF1 NUP155 UBE2U KPNA5 CD160 DEFA6 TPP2 F11R F8 STAT5A ACP5 CCR7 VEGFA FOXO3 PSMB4 DGKK MAP3K8 IFNL3 TRIM24 IL23A IL1A GNG4 IFNA6 IL21 XCR1 AP2A1 LILRA1 CSH1 IL2 ANAPC5 FYB1 TYR ACKR2 F3 MNDA C9 TSHR MAPK14 SMAD2 SELL PSMD11 CSF2 RPS6KA3 RCAN3 ZBTB17 POLR3G TXLNA ACE CUL7 SEC13 PSG2 TLR7 PLEK FBXO44 RHOB NUP205 CD70 FBXO27 TNF TFDP1 HLX FGF18 HLA-DMB CTSW TNFRSF6B HOXA1 PVR VCAM1 FGF10 TNFRSF11B HDC PAX7 IFNE AP1S2 B2M SLC12A8 TNFRSF10A MED15 C8B TNFSF14 AMPD1 THY1 PTPN11 IGLL1 STAT5B FGG C5AR2 CDHR1 PSMF1 ACVR1B HDAC3 SEC31A ITGB5 GATA3 NME8 PVRIG IFIH1 PRKCB NCF4 PIK3CB MZB1 CSF1 PSMD4 PDCD1 CABLES1 MME SLC7A11 MAP3K5 LTA SRGN NLRP3 CHUK LILRA3 SUMO1 TMEM156 WWP1 CCDC102B UBE4A KLRK1 DPP4 IP6K2 H3C4 GADD45B ACTR1B PLG KIFC1 UBA2 TPO TGIF1 POLR1D IRAG2 C1orf54 UBE3C RAG2 REL CALU P2RY2 ORC1 PPIL2 TAB3 TUBA4A FLT3 ZNF135 LAMP3 GZMM INHBA ABL1 CIITA ACTN4 RFXAP FPR3 ADAR THEM4 ANPEP CDH1 MBL2 CCL28 CAMK2D ACAP1 CD34 GRB7 MYB PKD2L2 FGFR4 RAD51B TRIM36 IFNGR2 PRKG1 TRAF5 TNIP2 CD68 GRK2 POLR3B SIGIRR TRAT1 CD19 RAP1GAP2 PSMC1 ST8SIA1 KLRB1 PRKG2 ANGPT2 TRIM63 DLX1 GALR1 NR4A1 PSMD5 PSME1 TCF7 NCR1 SMPDL3B KIF11 MAP4K5 BEND5 H3C12 CXCR4 FCGR3B NTN3 SPHK2 WNT5B IL7 LEFTY2 CCL27 PSMD3 CAMK2B DCTN4 MAPK8 DYNC1I2 DCTN5 CD86 QPCT SEC31B SEC23A THPO REN CCL7 RBCK1 CAMP TNFAIP3 CCL8 FRS3 PRCP CXCL2 CCL13 NFKB2 CD27 AP1M2 RNF138 TNFRSF9 ACVRL1 FGF1 NFKBIA DSC1 TSC2 DYNC2H1 ALOX5 BAD ASGR1 VPS45 FBXO2 ZFPM1 THBS1 CDC42 SLAMF1 CDH2 HDAC2 KIF23 PLAU UNC93B1 VHL EHD2 RAG1 SMAD4 BACH2 DEFB113 DET1 LY9 AQP9 CALM2 RNF182 GATA4 FADD GHR ITGA2 SPSB2 ALOX15 STAT4 MEF2C ANAPC13 PGLYRP1 RNASE3 PSMA4 IFIT1 IL12RB2 PSMC5 CSF1R IFNW1 CTSA FCRL2 ASB11 SIKE1 VNN2 PRKCZ CANX MRC1 GNG5 RUBCNL MASP1 DHRS11 NUP107 TGFB1 MET AIRE TNFSF8 HRAS IFNAR2 CPSF6 C5 GZMK PPFIBP1 SRC SIGLEC1 P2RY10 MFN2 ITGA2B MAP2K6 GIPR TNFSF11 TMEM255A DOCK8 TNFRSF1B CD8B CCL24 NCOA1 TRAF3 ETS1 ADCY2 SLC16A8 KCNA3 PJA2 UBASH3A SLCO5A1 NAALADL1 CD80 DEFB114 PRKAR1A RAB7A CABLES2 TREM1 CD180 ZBP1 CRK MAP3K1 MAP2K2 CXCR6 GH1 PTPN6 TNFRSF10D ITGB2 GFI1 RASGRP2 IL4R CDC20 NUP35 SKA1 SHC1 HLA-DRB5 CD40LG A2M TNFSF15 CYBB NRAS SEC24D UBE2B PRKACG TF MAP2K3 S100A12 ZFP36L2 CASP5 CTF1 BLMH PDE1B LGMN UGT1A8 KIR2DL3 CEACAM8 CXCL11 TRIM32 GUCY1B1 HBG2 BMPR1B PLCG2 FOXH1 KIF2B CXCL10 TTC38 CD3E MMRN1 GNG11 GYPE NOD2 SERPINC1 TICAM2 COLQ GNA13 RASA3 PSMD9 CA8 SH2B2 MYO18A KPNB1 CUL5 EIF4G2 TRIM25 CFB HERC2 UBE2E3 CCR8 IL17A HSP90B1 IRAK4 ATF3 PSMB5 ATP2B2 CARD11 LIME1 PTGIR LILRA2 SLC7A7 UBE2Q2 UBA5 CMKLR2 MMP9 PTGDR TNFRSF1A OTUD5 EPB41 FLT1 HLA-DOB PSMD6 HBD C7 LGALS3 KIR2DS4 PIN1 PDCD1LG2 SERPINF2 TLR10 AP1G1 CD2 ZBTB10 CASP2 REPS2 VWF PSMD13 RELB CSF3 PIK3C3 NPL CCR5 PSMA3 CYP27A1 ST6GALNAC4 APOL6 GAB2 SPRY2 PRKAR2B PTPRC TLR8 CREB5 ITGAL IL17F LILRB3 CD33 NPAS1 DGKG ADAM17 SDC2 CFD CHST15 TRAF2 UBE2M H3C8 IL10 IL1R1 RENBP MAPK1 CD200R1 FGF4 LILRA4 VASP ITGB3 E2F4 RAPGEF1 PSMB3 HLA-F FLT3LG CUL2 DOCK10 TNFSF9 CCR2 PSMB8 TBXA2R CRKL CTSG P2RY12 CD58 F13A1 RNF135 UBE2V2 MX2 IFNA16 CCL4L1 MAP3K7 ASB1 TRAF6 GRB2 KIR2DL4 RNF220 SLC7A8 CISH MAPK12 SIRPG PRG2 IRF4 IFI35 IL5RA IL4 CD28 FAS DCTN1 UBE2L3 PSMA7 AAAS EDA NUP133 IL11RA RAET1E CTLA4 SLAMF8 SH2D1A POLR3D SEC61B UBR2 TNFRSF14 YES1 RAP1GAP MEF2A MAPK7 MAPKAPK3 ITK SEH1L FCGR1A VPREB3 PJA1 CLTC LCK BMPR1A SIPA1 IFNB1 CSF2RA STXBP3 CD96 MAP4K2 PSMD2 UBE3A DEFB127 FGFR2 SLC3A2 CFP VILL ABCB9 GADD45G ENAH DEPDC5 TCL1A CXCL16 IL13RA2 OAS1 JAML MADCAM1 PRKCG DENND5B SPAG4 CALR NCOA2 LIFR ADAM28 YWHAB BRSK2 GNAS BTRC F10 PECAM1 H3C6 ARRB1 RNASE2 DEFB126 CNTF LHCGR JAM2 MAG GNA15 HNMT LY96 CTSF PIK3IP1 DHX58 PANX1 MX1 CCL18 CBFB CD200 RELA CDKN2B EAF2 FBLN7 GATA5 PELI2 BIRC3 ADRB2 ICAM4 CCND2 PSMB1 ABCB4 FAM124B INKA2 CXCR1 PRKAR1B KRAS RCOR1 RBX1 RELT RIPOR2 CXCR3 CRLF2 TNFSF12 GNGT2 UBE2W RAF1 FGF2 DCSTAMP PLA1A KIF26A IL1RAP MAP2K7 CEMP1 NPEPPS IL22RA2 ACTR1A NUP54 ITPR2 AP2M1 TP53 ELP1 MAP9 USP18 FCGR2B KIF22 DYNLL1 IL22RA1 ISG15 KNG1 TAB2 NCR3 CTSD F12 SMAD7 BTNL8 SIT1 CD81 SPTBN2 GNAI3 H3-3B AICDA HSP90AB1 LILRB4 IL18 RNF6 NUP153 PELI3 S1PR5 DGKA MS4A2 CX3CL1 NFE2 E2F5 CCL3L1 PRKCQ KDM1A IRS1 ETV3 IL2RA IL13RA1 UBE2C PDE9A DEFB132 APOL3 CCL11 MPO ATF1 CCL21 FLVCR2 C3AR1 FRMD8 RAD51C EHD1 F13B AP1M1 GBP1 RNASEL SAMSN1 UBE2D3 MLST8 KLRC3 EBI3 TNFRSF17 CD1B RFX5 RYR1 KLHL13 TPR IKBKB SEC61A1 APOBEC3A CD300A ADCY5 C8G ADCY3 SERPINB2 CD1C UBA3 IL6ST IL3RA H3C3 PRF1 F5 PSMA8 NCK1 IL20RB ADAMDEC1 FZD3 HBB PTEN TBX21 KLC3 PDE6B GAL3ST4 CXCL12 DYNC1I1 RAB27B APOA1 DEFB123 MAK CD247 C2 HGF BCAR1 ITGAM NGFR TGM5 CFHR3 DOCK1 ITGAX UBE2G1 RARRES1 SH3KBP1 AIM2 GNB2 MARCKSL1 BIRC2 FBXL8 RBBP4 CHI3L1 CXCR2 IL13 FOXO4 GGT5 AK3 CAP1 BARX2 F9 LILRB5 LAMP2 TFPI TCF3 TYROBP DEFB119 CD44 CCL20 HMGB1 IL24 DEFB110 TREML2 GNG3 RIPK2 PTGER2 IFI6 NECTIN2 RASGRP3 IL1RN ULBP2 IL1B GNB1 LST1 GSK3A GNG8 IFI44L BFSP1 TNFRSF8 BMP2K DEFB125 NUP85 MGLL SIN3B CLU HSPA5 CLC STING1 PML AP1B1 CD7 EDAR NCOR1 INPPL1 COL1A1 PSMB10 CMA1 H3C1 SPSB4 FLNB MAVS C4A POLR3GL SMURF1 CD226 DGKI IFIT3 UBE2Q1 FLT4 SEC61A2 ZNF222 HNF4A CRYBB1 ASB2 HLA-DQA2 CNTRL TRIP12 EIF4E NFKB1 IFNAR1 SH2B1 CASP9 DEFB4A H3C13 APP GZMH SMURF2 FCN1 CCL2 CLEC7A CD37 PAK1 NCAM1 SEC24C CYP27B1 EPHA1 DEFB106A C1S CXCL3 CCR9 NFKBIB ASB5 HDAC1 CD40 CDC34 SLC16A3 FGF8 IFI27 VAV1 KL RPS27A INHBC JUN ATP2B3 BGLAP ALB TRPC7 SIK1 FBXO3 CR2 DOCK3 FGF5 F11 DEFB103A MYOD1 CD74 AKT1S1 CD209 NLRX1 KIF2C CNPY3 AKT1 FASLG RANBP2 GNB5 ACVR2B TRIM21 KLRF1 VCAN ATP1B3 BCL2L1 ATP1B2 CXCL14 FZD2 FYN CDK5 IL2RG ASB8 PEDS1-UBE2V1 IKBKE F7 KIF15 FGF3 PLEKHF1 FAM174B PFN1 CCR6 FBXO6 CITED1 DGKE GBP2 HHEX KAT2B FES CCR4 IFIT2 PDE1A FRS2 PBXIP1 NUP43 EFNA5 GNA12 KPNA3 GRAP2 UBE2A AGER ASB15 CDKN1A RGS1 TEC P2RX5 TNFSF4 CASP8 ARIH2 PAQR5 PIK3R4 PSMD1 MAPK10 RHOA ESAM TNFRSF25 KLB ZBTB16 PIK3CD POLR3C UBE2G2 MASP2 GPR65 SSH1 EGR1 PDGFRB GPR183 FGF23 CYLD MAPK9 PLEKHG3 UBR1 PTGS2 PDE10A SOCS1 FGF9 IL6 MAPKAP1 GPR171 IFNG ORAI1 POM121 EIF4G3 PIK3R3 PRKN PPP2R1B EGFR PSMC3 NCF2 CCR1 CDK2 DDX3Y HMG20B PPIA STAT6 IFITM3 NUP42 CTSB IL15RA MFN1 KAT2A UBE2R2 MAP2K1 KIF3C XAF1 NUP88 LTBR PPP2CB GZMA SAE1 CAMK4 UBE2L6 RBBP7 DYNC1H1 DOK2 WAS OSBPL1A KLC4 FBXW8 KIF20A CSF3R ITGB7 KCNMB3 EGR2 DNTT CBX5 IL1R2 CCL5 TOP2A SAA1 TGFBR1 MAFF HLA-DQB1 RPL10L IFNA10 TNFSF13 FCGR2A DUSP4 DCTN3 PRR5L UBE2H RPS6KB2 DEFB118 KLC2 PIM1 ITPR3 MDM2 DACH1 PIK3R1 MAX SLC8A2 PDIA3 EIF4G1 COL8A2 CLEC4A CD274 HLA-A ITGAV CBLB PDE2A CD3D PDE5A GPR25 RCHY1 CFH AKAP10 UBA1 BRAF ART1 BLNK IL33R IL17B ZNF165 CD22 ACVR1 PSMC2 CDK4 OAS3 CLEC2D LCP2 IRAK1 MAP3K3 ZNF286A EIF4E3 GNAI1 RACGAP1 HRG FGB NLRC4 TFE3 WEE1 DZIP3 MGAM ATP2A3 TNIP3 FRMD4A HRH1 MAP4K1 DCTN6 PSMA2 KDR PIAS3 LRP8 PTK2B CTSK IRS2 IL9R HSPA8 DEFB116 TNFRSF4 UBE3B DAPK2 CUX1 EVL SAMD9L BCL7A PLAUR CFI PSMD8 H3C2 NUP37 AZI2 CD163 ANAPC4 IFNA2 XCL1 TNFSF10 RIPK1 ELANE HLA-DPA1 CDC23 GZMB P2RY14 UBE2J1 ITGA6 FRK NUP214 ADCY7 IL19 COL1A2 CLEC10A ZFPM2 MTOR PIK3R5 TNFRSF10C PSTPIP1 SLC2A6 PCDHA5 ITGA4 TNFRSF13B IFNA13 IL25 RRP9 PSMA5 ICA1 GNAI2 PAG1 SPOCK2 GNA14 EPX DDX3X DYNC2LI1 FGF22 GNG13 GH2 C3 PHLPP1 IRAK3 CD5 DEFB129 FPR1 BST1 NKG7 CTSO PSMD12 SH3GL2 FCGR2C PTPN2 EIF4A3 KIFAP3 SPN CXCL13 SPSB1 MAGEA11 CRTAM UBE2F UBE2E1 CCL22 NUP50 TNFRSF13C SH2B3 FCER1G PSAP UBR4 TIGIT TLR5 IL9 PPP3CA PRKCD C4BPA
Column: 12885_2020_7058_MOESM2_ESM.xlsx-gene_list-The_list_of_immune_genes
Caption: We collected a list of **2**  Additional file 2. List of immune genes. The file contains a list of 2000 immune gene collected from MSigDB and from other publications

Genes (10): UBR2 ALOX15 CD48 FBXO17 RHOB KIRREL1 EGFR SOCS3 ANAPC1 SP140
Column: 12885_2020_7058_MOESM12_ESM.xlsx-Sheet1-Unnamed_0
Caption: not the optimal biomarkers for the choice of anti-CTLA4 or anti-PD-1 treatments. Additional file **12**  Additional file 12. The identified biomarkers and their functions. The identified biomarkers from the decision tree and their functions are shown in this file

Genes (46): PSMB9 LAG3 TGFBR2 TIGIT HLA-A ITGB7 TNFAIP3 FOLH1 B2M CD8A SELPLG IFNG BIRC3 TGFB1 AR CCR4 ZAP70 CD4 GZMB IL10 KLRD1 FASLG FOXP3 TRAF1 ICAM1 HLA-B ITGB2 CD274 CTLA4 SELL PDCD1LG2 HLA-DRB1 GZMA SELP TGFB2 PRF1 PSMB8 ITGAL IL10RA CCL22 VCAM1 TNFRSF9 VSIR TUBA4A VTCN1 ITK
Column: 12885_2020_7058_MOESM10_ESM.xlsx-cluster_1-gene
Caption: by different combinations of immune evasion mechanisms (IEMs) (Tables 1 and 2, Additional file **10**)  Additional file 10. Differential gene expression for the analysis of the cancer-immunity pathway. The genes important for each step of the cancer immunity pathway were organized for the identification of the IEMs in each cluster

Genes (47): VCAM1 ITGAL HLA-B HLA-A LAG3 TUBA4A TGFB1 FASLG TGFBR2 CTLA4 ITK TNFRSF9 KLRD1 PDCD1LG2 CD8A HLA-DRB1 TNFRSF10D GZMA ICAM1 ITGB2 SELP CD4 FOXP3 VSIR GZMB IFNG ZAP70 PRF1 BIRC3 FOLH1 CCR4 AR ITGB7 B2M IL10RA VTCN1 SELL TIGIT PSMB8 IL10 PSMB9 SELPLG CD274 TNFAIP3 TRAF1 CCL22 TGFB2
Column: 12885_2020_7058_MOESM10_ESM.xlsx-cluster_2-gene; 12885_2020_7058_MOESM10_ESM.xlsx-cluster_3-gene; 12885_2020_7058_MOESM10_ESM.xlsx-cluster_4-gene; 12885_2020_7058_MOESM10_ESM.xlsx-cluster_5-gene; 12885_2020_7058_MOESM10_ESM.xlsx-cluster_6-gene; and 2 more

Genes (43): SELPLG VCAM1 CCR4 ZAP70 KLRD1 IL10 TNFRSF9 VSIR IL10RA HLA-DRB1 CD274 CTLA4 AR TUBA4A TIGIT ITK B2M SELP LAG3 CCL22 TRAF1 ITGAL PDCD1LG2 FASLG HLA-B TNFRSF10D PRF1 ITGB7 VTCN1 PSMB8 HLA-A FOLH1 ITGB2 FOXP3 GZMB PSMB9 GZMA TNFAIP3 ICAM1 CD4 BIRC3 CD8A SELL
Column: 12885_2020_7058_MOESM10_ESM.xlsx-Abbreviation-Gene

Paper: PMC7302357
